Paper: PMC7015703
Gene lists read by software from the paper's tables and supplementary files (Rummagene). Names were converted to human gene symbols, whatever the organism studied; row order is not kept.

Column: v1.xml-Table_1-Gene
Genes (17): AFTPH AQP3 BPTF CASP8 CDKN2A CHRNA5 CYP2A6 DCBLD1 FOXP4 HLA-C MPZL3 MYNN NRG1 SECISBP2L TERT TP63 VTI1A
